Source: Rummagene, which extracts columns of genes from supplementary tables. Genes are given as human symbols even where the study used another organism, and not in the table's order.

Genes (541): ARID5A VIM RREB1 GABRE SFMBT2 MAP2K3 ZC3H12A ITGB5 H2BC21 THBS1 BCCIP IPMK EMP1 SAMD8 CNN3 TNIP2 CEBPB PARVG AK3 C2CD4A S100A10 EIF4EBP1 H2BC5 ARID3A PDLIM3 KLF5 ZFAND6 MSN CXCL16 MYCL IGFBP5 PTBP1 CARD14 BMPR1A MID1 ABHD17C CD14 TXNRD1 TPD52L2 SMAD1 DNPEP CACHD1 RHOBTB3 NFKB2 NFAM1 ADRA1A VASP CCDC18 TSPAN6 PROS1 NEK6 FTL FGD4 AKR1C3 MEX3D NUDT17 SOX6 EMILIN1 PTBP3 FKBP14 SRGAP1 F2R WBP1L HMOX1 SHC1 PLCB3 APOE PTPN13 RPS20 RXRA ARHGAP42 EZR WNT9B MXD1 SSC4D KCNE4 SWAP70 FEM1C MGST1 STXBP4 CACTIN RAVER2 CD63 CD58 SRI DDAH2 FERMT3 CNOT6 TCEAL9 EMX2 FNDC3A ANTXR2 SLC25A43 KCTD6 TGIF1 PYCR1 TRIM25 LRRIQ1 PDLIM5 MPZL1 OSBPL11 PPP1R14B MOB1A HAS2 FGFRL1 ACO1 EPS8L1 RAB20 SBNO2 FAH PLAUR PLEKHA4 MCL1 IDH1 RELA TNFAIP3 CDKN1A NUP98 TEAD1 ZFP36L1 GNG5 TGFBR3 C1R NCBP2 TNFRSF10B RPN2 KLHL6 SLC5A2 TMEM47 SH3TC1 HSF1 TUBB6 ZBTB42 ZNF761 KDM3A FGF2 CHRDL1 TOR1B TPD52L1 RBM47 RAB13 SMURF2 DHRS3 RIT1 TXNL4B CCDC102A ZBTB10 C1QL1 FPR1 YAP1 GHR DNALI1 CD99 DNMBP ARHGAP45 S100A16 KLHL21 CLDN10 ABCA1 SMG6 MAPKAPK2 SARDH AFF4 FBXO30 DERL1 CBFB LYN PLOD2 C5AR1 GNAI3 NBPF10 MEX3A SPPL2A XPO1 CSF2RB CD302 ERLIN2 CYP4F11 MDK SLC1A5 HCN4 NTSR2 SYT17 BCL6 INTU TLR4 STAT3 TMC5 HIC1 PABPC4 PTPRZ1 SPRY1 NT5C2 FKBP10 HCLS1 CHSY1 ZNF579 TMEM26 PNRC2 ABHD3 LHFPL1 TOPORS SLC3A2 PEA15 ATOH8 PTTG1IP SLC44A3 DPY19L3 DHX34 EFNB1 TSPAN4 TPRG1 SLC12A7 PPIL4 OPHN1 ASAP3 CCIN FAM107A P4HA1 TMED10 H2BC18 LSP1 UGDH PLOD1 LGALS3 IFRD1 TGFB2 TMED5 FBXO8 STK17A SLC7A2 MYO1F ZNF844 GTF3C6 PLEKHF2 ITPRIP DBH ADGRG1 UQCC5 C3orf62 SBF2 KCNN3 SLC7A11 PPP1R16A UBE2I CSTB ABHD2 DPYSL3 LYPD1 FCGR2A IKBIP ITGAV SAT1 RAB31 H2AC11 UQCC3 LTBR RAB8B CASP7 OTUD4 SLC25A1 L3MBTL3 IFNAR1 FGD6 TP53BP2 MMP19 HYCC1 ARHGAP5 CD274 SLC25A20 MERTK TNFRSF11B NFIL3 SYTL3 THAP2 SOAT1 PLSCR4 RUNX1 BAG3 ACAA2 KCNK13 UBAP2 CHPT1 TNFRSF1A CCNG1 CAPN15 SLC1A4 SLC2A12 GXYLT1 PAPOLA FZD1 ZNF516 TOR1AIP2 EPS8 GOLM1 ZBTB1 MAP7D3 TRAF3IP2 CTSC BTG1 HIF1A MKNK2 ZNF217 PPP1R18 IFITM2 SPTY2D1 JUN EVC2 GPC4 RASGEF1B DNAJB1 ZNF117 MT2A WSCD1 NQO1 UCP2 ZFR TUBB2B GLIS3 FGF11 PYGO1 GABRA2 AFF1 PYGL CANX EMP3 CADM1 DOCK7 TGFB1 LPIN1 DZIP1L GRAMD2A CLU ARID5B USP53 PNP NCBP1 PKN2 CD59 SLC1A3 TMEM167B EHD4 ARHGAP18 RP2 STOM POR LILRB1 LHX2 WEE1 SLC16A9 NABP1 KLB DTNA MAFF UBE2H RFX2 TNFRSF10D MAML2 TTC23 IL33 NADK2 NUFIP2 CA13 FERMT2 CD300A RASSF8 GADD45G PXN LIMD1 PHLDA1 FLNA TRPS1 RFNG SNRPG LIMS1 AMOT N4BP2 KIF7 IL6ST AKAP13 LRIF1 SERP1 IFI16 HSPB1 TRIM4 ARRDC3 IL17RB RAMP1 PLCE1 ARHGAP6 TMOD3 EIF3F WDR1 LCP1 WWTR1 TXLNA GNA13 DNAJC3 STK17B H3C3 AEN UBTD1 SH2D4A BTG3 FHOD1 RPL28 DNLZ CD4 PLSCR1 PHF21B GNG12 RPS19 LAPTM4A SMIM15 NOXRED1 GTF2F2 ME1 NHS H2BC11 CCDC78 NECTIN2 STYXL1 DSC2 PPP1R3B ENAH ERLIN1 MYH7 RUBCNL H2AC12 NR2E1 TCIRG1 SMO TMEM176A ARMCX6 NUP210L C3orf70 USP39 MR1 FGL1 EDA MDFIC CDC42EP4 NOTCH2 LACTB CCDC8 DYRK3 WLS RFLNB EHBP1L1 AXL BMP2K MARCHF3 PBXIP1 MAOA FAM161A MCC FAAP20 SDC2 PSD4 PLTP ACTR3C PM20D2 LCA5 GJA1 LYPLAL1 ACKR3 MTMR11 BIRC3 MAPKAPK3 NXN PTAR1 SGSH FNDC3B STON2 ATP10D WDR62 PLXNB2 GNA12 GALM INO80D SPRED1 AK4 FAS ZC3HAV1 DSE SEC61A1 KDM1B SDC1 GPR137B P3H2 LONRF3 SRSF10 ARHGEF26 TENT5C ATP6V0E1 ANO6 LPP PARD3 CARMIL1 TNFSF13B TLE1 ZMYM1 SIRAL1 CPNE3 DISP3 FOXJ1 NUPR1 RDH10 EPHA8 PLB1 C6orf118 EYA2 SLC2A4RG BMPR1B RBM12B HGF RHOC SH3GLB1 SESN2 GEM USP42 CMTM6 WDR73 BCL2L11 SPTLC3 CA12 HSPA6 SPI1 S1PR1 PDE4DIP CHST11 MOB1B RNF122 PALLD GRTP1 RHPN2 RAB29 TCEA3 SLC16A3 PKNOX1 NFKBIZ
Column: NIHMS1534152-supplement-7.xlsx-Gene_list-expression_up
Caption: selected genes from category 1, 2, and 3 corresponding to gene scoring criteria (https://gene.sfari.org/autdb/GS_Home.do); **Supplementary Table 6**

Genes (527): PAFAH1B1 NET1 CAMK4 INPP5J GALNT6 KCNS3 UBE2QL1 PARP6 OTUB1 AGK SEMA7A CIDEA FRG1 TTC19 BEX3 DNM3 ZNF25 PAPSS1 SAE1 USP19 RBM11 CADPS GPR85 LTN1 NABP2 TBC1D7 COPS7A MTMR7 SYT2 SANBR AFG3L2 ORC2 DLGAP1 PSMC2 MFN1 PSMG3 PEX5 FAM131B ASB13 FAM43B ANKRD28 NHLH2 CAMTA1 CAMKK2 VPS16 MCAT CORO2A CNTNAP1 TTBK2 GRAMD1B KIFAP3 GPIHBP1 GDPD1 DIRAS2 UQCRFS1 STN1 SULT4A1 SERTAD4 NCALD MFN2 NARS1 SYT11 CTSF MAP6D1 USP9Y FBLN7 FARSA PPIP5K2 APBB1 LIN54 BBS7 COL25A1 CLSTN3 SPIN3 ITFG1 SCN4B DHCR24 FAM174A MRAP2 CARNS1 SLC35B3 RXRB ADAM23 PIK3R1 GRID1 RASGRF1 SV2B PPP2R5B ACTR1A SLC25A40 ARHGAP44 CORO2B PCMT1 VDAC3 SDHA UNC80 ADAM22 NOMO1 PORCN FIBP SLC12A2 HERC3 VPS11 NRN1 PLXDC1 PICK1 RAB3GAP2 ATG4D OPTN STRBP SLC25A12 TSPAN5 REPS2 IPCEF1 EIF3K DLAT MIGA1 FBXW7 NDUFS1 BNIP3L ZNF385B DCTN2 SLC22A15 INTS15 SNU13 SVOP ANKS6 HINT1 NDUFV1 PRKCE TOP2B KCNAB1 BPNT2 OTUD7A HID1 KCNJ3 SLC33A2 SEC14L5 PEX11B SEZ6L2 ARL6 SYT12 LRP8 TMEM177 NDUFS3 GLMN DCAF8 SRD5A3 PSME3IP1 TMEM169 LPCAT4 DNAJC18 SLC8A1 KIFBP ARMC1 DHPS SERGEF AKAP6 BEX5 NRXN3 ATG16L1 RRAGA ORC3 FAM219A CADPS2 SLC39A10 DDX1 GOT1 TOMM20 NDUFS2 MAT2B KCNA1 SPDEF ANAPC5 ARIH2 WDR54 ABTB1 MTX2 DIRAS1 SPATA31H1 RIMKLA IQCB1 PIK3CB FARSB MFSD6 FBXO9 SUCLA2 BMERB1 TIMM17A SUCLG1 TTLL11 PDCD6IP CERCAM ATP1A1 CACNA2D3 ARFGEF2 GLS2 MON2 OAT STAU2 OCIAD1 RCAN2 TRPC1 SERINC3 PRKAR1A CLEC2L HACL1 TCEAL7 TOPBP1 GPCPD1 USF1 CCDC25 UBL7 MAP3K9 GPLD1 CTXN3 CABP1 USP32 ZNF740 GRIN2A PEX5L LYNX1 VWC2 SLC36A1 VPS25 NUP210 CFAP206 CHGA DNAJC6 NMRAL1 PPP2R1A NGEF E2F1 ATP5F1B ATP2B2 SLC25A36 RAD18 HR GABARAPL1 SUV39H1 ABCA10 PABPC1L2A TRIM37 DIPK1A EMILIN3 ASAH2B SLC4A8 SYNDIG1 DYNC1I1 IGSF8 UVRAG GPR61 COPG1 RHOBTB1 RNF113A COL9A2 ICA1 C3orf80 SLC35H1 ABCG2 NAPG FAHD2B ATRN ENY2 MTR PDE10A FAM81A RAB37 KCNJ11 AHCY ECPAS TAGLN3 COX7A1 MPPED2 ERCC6 LARP6 SNX17 ADAMTSL1 PTPRD LNP1 ANK3 MDGA2 TPP2 ANAPC7 OXR1 CASD1 OGDHL RTKN2 PVALB CDK14 EPS15 H4C5 GPR137C TOR1A RABEPK FAM220A KCNS1 ZBBX ARHGEF2 TESPA1 PJA2 UQCRH ATP6V1E1 CPLX1 NIPA1 ASB8 SLC45A1 GLRB MTX3 CHRNB3 DYNLT5 MTMR2 DNM1L PREPL ZNF517 CMAS TMX4 ZRANB1 GABRA1 TMEM14A CLCN3 PNMA3 RETREG2 ENOPH1 NT5DC1 CKAP5 SLC27A4 DCTN1 USP33 ATP1B1 LRRC40 LMBRD1 SLC35B4 ZBTB24 TUBG1 NFU1 BCAS3 UBR3 SPRYD3 QTMAN CRTAC1 TBC1D4 SOWAHB GSTA4 PRPF19 KLF13 SLC25A3 ADSS2 PLLP NUAK1 CLASP2 OPN3 SEMA3G LCMT1 TRAPPC11 TRPC4AP SCN2A FAM234B HENMT1 SHD AUH PCDHB6 STXBP5L KCNA2 AAGAB POLR3F NECAB1 PSMD7 COQ6 LRRC47 PLBD2 SFTPD ANAPC1 TTLL7 NXPH3 GAS7 SLC29A1 ST8SIA1 PPIA GABRD MCRS1 CAMK2G ATL1 MRPL37 KLHL3 DGKI AP1AR CELSR2 CD99L2 TUBA4A BCL2L2 ZNF804B MYG1 UCHL5 ZYG11B ACTR1B GTF3C2 SYT3 PRPS1 LAMTOR4 GABRB2 EDN3 ABHD12 PPP3CA ABCG4 HECW2 CMTR1 MTMR4 PPOX SMYD2 FGF14 SAMM50 PIP4P2 DOCK3 PREP SCN1B SLC25A14 ANKRD36 VAMP1 ATR PPM1H CUTA ZNF18 EPB41L3 NTN4 RMND5B DEPDC5 ATP2B1 SEC23A C2CD5 SCN8A EXTL2 ANXA6 TADA1 NDRG3 RASGRP1 MAP4K2 PLCB1 LGI3 TMSB4Y ADORA1 ATG14 SPIN2B UBAP1L ZNF554 RNMT GGT7 GPR12 KLHDC3 CALM2 SMIM43 RGS4 IDH3A RNASE1 IQSEC1 MAGEE1 INPP5F DCUN1D4 SLC38A5 IRGQ DCUN1D2 ABCC8 SNX14 RCOR3 ZNF449 ATG2B BMPER CLCN4 EIF5A2 PELI3 SLC16A7 IPO13 GPR158 MBTPS2 SLC24A2 PARD6A NIF3L1 FTSJ1 NOVA1 ATP5F1A FAM241B FYRD1 FBXO25 CAND2 ASH2L GARNL3 TARBP1 ZNF365 CHN1 CYRIB TRIM3 FIS1 FSD1 VPS36 DDHD2 MAPK9 MOAP1 PACSIN3 LANCL1 KLHDC2 BECN1 NNT ITM2A SESTD1 CCDC184 ATP6AP2 TUBGCP5 ENO2 PCDHB10 BTF3L4 OGDH MRPS9 ARFGAP1 RNF157 IFT52 DOP1B ATP5F1D NEMP2 KCNH8 HPF1 COL19A1 C6orf136 ITPR1 CHIC1 SPTSSB PCDHA1 FGF12
Column: NIHMS1534152-supplement-7.xlsx-Gene_list-expression_down
Caption: selected genes from category 1, 2, and 3 corresponding to gene scoring criteria (https://gene.sfari.org/autdb/GS_Home.do); **Supplementary Table 6**

Genes (93): CLCN1 MIF SSBP3 NLRC5 NAP1L2 PSPC1 SZT2 MYH9 XPOT MOV10 KDM5C MKI67 DNAH9 ZDHHC5 ADGRL2 ZNF607 ZEB1 SMARCC2 NIPAL3 MYH7B VIRMA SCN2A YTHDC1 DDHD2 TTC28 ZMYND11 BCAT1 TLK1 RB1CC1 NUP214 PRDX6 EPYC CUZD1 TAF13 LAMA2 PHF7 KCNU1 CELF2 VPS13C KLHL17 GTPBP3 TNRC18 CNTN3 HSPA8 TP53I13 PRRC2A ALMS1 EPHA2 BLTP1 CRYBG3 SERPINI1 H1-4 SYNGAP1 POGZ ZNF407 XPR1 ATG12 TENM1 STAP2 UFL1 CCDC39 NIPBL MARK4 DLG2 RASSF5 BLNK SHANK1 BTNL2 PAQR9 PCDHAC2 TMEM201 NR2E3 BRPF1 ESAM URB2 FLAD1 HSP90AA1 PIK3C2B HIVEP3 RARG DAGLB DPYD NCKIPSD DUOXA2 NUP54 ST3GAL6 GLIPR1L2 TRH ITSN1 NEB ACKR1 MGME1 KLHDC1
Column: NIHMS1534152-supplement-7.xlsx-Gene_list-SCZ_de_novo_variant
Caption: selected genes from category 1, 2, and 3 corresponding to gene scoring criteria (https://gene.sfari.org/autdb/GS_Home.do); **Supplementary Table 6**

Genes (30): WAC ZNF292 CTNNB1 ZMYM6 PDHA1 DDX3X HIVEP2 GRB14 CHAMP1 CHD2 SCN2A IQSEC2 TMPRSS12 STXBP1 MYT1L TUBA1A MAP3K1 LRP2 GATAD2B SYNCRIP MTF1 PHIP SYNGAP1 MECP2 SLC6A1 SETDB2 SETD5 SETBP1 ARIH1 AP3B1
Column: NIHMS1534152-supplement-7.xlsx-Gene_list-ID_de_novo_variant
Caption: selected genes from category 1, 2, and 3 corresponding to gene scoring criteria (https://gene.sfari.org/autdb/GS_Home.do); **Supplementary Table 6**

Genes (348): CTCF SPAST PPP2R5D MORC3 CIC DIP2C SPATA13 FOXP1 SCAMP2 LMTK3 GIGYF1 ACOX2 CUL3 DSCAM SH2B1 FBXW11 NMT1 SIK3 ZBED11 UGT1A3 TUSC1 NFIB IFI30 DOT1L UBR3 IL17RA INTS6 TANC2 ELAVL2 CCDC87 ARHGAP30 OR2T10 NAPRT ANO5 WDFY3 CC2D1A UGT1A9 BTBD9 MYO1E ACACB BNIP1 NOP53 LRP6 PSD3 PAX5 MFRP CHD1 BLTP2 TCF7L2 TRIM17 SYNGAP1 PPM1D KLHDC10 TOR1AIP2 UPF3B PDCD1 IL3 RNF38 DVL3 CAPN8 LRRFIP1 DNAH5 AMOTL1 NOTCH1 PTK7 CTNNA3 OR4C11 HIVEP3 BRCA1 PLEKHO1 NFKBIL1 APBB1 HECTD1 KMT5B ANO9 SPTBN1 KIR2DL2 TSPAN17 FREM3 CPD WAC UBN2 RNF213 CTNNB1 SPAG9 ADAM33 POLRMT TBL1XR1 TBC1D23 PCSK2 CDAN1 GOPC ETFB ICE2 KMT2A OR52M1 STARD9 SLC33A2 SRCAP NFIA ZNF598 NACC1 RPS6KA3 NFE2L3 STAM RUNDC3B DDX60 URB1 EFCAB5 ZC3H4 NAXD RP1L1 B4GALNT1 BST2 ASAH2 ECM2 SORBS1 TRPM5 VCP KIF21A TMEM39B AKAP9 BCL11A FAM91A1 VSIG4 YTHDC1 RNF146 JAKMIP1 PHF2 LIG3 DYRK1A SLC25A39 ARHGAP5 SETD2 AMBP GIGYF2 CNOT3 TSPAN4 P2RX5 SKIDA1 SETBP1 FARP1 DST ZNF614 HOXD1 MOV10 TPTE ZMYND11 MUC21 COL25A1 PHF3 ECE1 CHD8 WDR33 CYP27C1 KMT2C NEDD9 COL6A6 KMT2E DLL1 PFKL FBXO11 ENTR1 LRFN2 USP45 MYH2 S100G USP29 SLC6A8 NUDT17 ADCY9 SHANK2 SPEN ANKFN1 DSCAML1 CCDC171 LARP4B RCBTB1 GRIN2B RAI1 MBD5 WNT7B AHDC1 FBH1 PARD3B GRAMD2A NUAK1 FCRL6 RANBP2 MEGF6 PTPN13 ARID1B LRP2 CHD2 UGT1A8 UGT1A1 OSBPL8 TERF2 FER1L5 EIF2AK2 TNFRSF8 AFM TRIP12 GPRIN1 DNMT3A ADGRB1 CCDC66 STARD10 BRF2 TYW5 IQGAP2 SCNN1D KDM6B CMPK2 NIN NF1 SCUBE2 IFI44L CSTF2T MUC5B SUCLG2 DOCK5 UGT1A6 MLANA PHF7 THSD7A GOLGA5 MEMO1 NRXN1 TNRC6B ZWILCH TM4SF19 OR10Z1 KAT2B PNPLA7 CCPG1 MYH10 IFT88 NBEA RUNDC1 ANK2 IRF2BPL ATP1B1 ZNF853 TLK2 PRSS38 UGT1A7 NDST4 RIMS1 NR3C2 SCP2 ZFYVE26 RPAP1 GIMAP8 KATNAL2 ADAMTS9 SCN2A REXO1 PINK1 SPDYC WNT9A TRPM3 MED13L MAP3K14 TNRC18 CDC42BPB ZFHX3 CACNA2D3 XKR6 UGT1A10 KIAA0232 CUBN SMAP2 CASP8AP2 SLC38A3 ANKRD11 ILF2 EPHB2 NCKAP1 PCDHA13 ASH1L UNC79 COL5A3 DHX29 ATP10D POGZ SLC25A6 RAD21L1 KLB OLFM3 RO60 FLG THAP5 RAB2A MED13 FAM8A1 PCOLCE PLCD4 NXPE4 LTN1 TECTA PFKFB2 BAZ2B ZFP2 RIPPLY1 CBX4 SPINK5 IFNA10 ZNF490 ATP1A1 SLC7A7 USP15 SUFU ARVCF ADNP PER2 L1CAM BTAF1 UBAP2L DSG3 TBR1 IGSF3 CDC23 MPHOSPH8 UGT1A4 CTTNBP2 DIP2A VAV3 BRWD1 CSDE1 CSMD2 KAT6A PHF21A KDM5B UGT1A5 NINL UNC80 CEP295 PSMD12 MSL2 MDN1 MTUS1 UBR5 BTN1A1 PAFAH1B2 FAM168B DDX3X GALNT18
Column: NIHMS1534152-supplement-7.xlsx-Gene_list-ASD1_de_novo_variant
Caption: selected genes from category 1, 2, and 3 corresponding to gene scoring criteria (https://gene.sfari.org/autdb/GS_Home.do); **Supplementary Table 6**

Genes (28): CUL3 ANK2 CHD8 KMT5B TRIP12 PTEN TBR1 TCF7L2 SCN2A SHANK2 SYNGAP1 DSCAM NCKAP1 WAC ARID1B TNRC6B KATNAL2 GRIN2B ADNP SHANK3 DYRK1A KMT2C SETD5 CHD2 KDM5B NRXN1 POGZ ASH1L
Column: NIHMS1534152-supplement-7.xlsx-Gene_list-ASD2_de_novo_variant
Caption: selected genes from category 1, 2, and 3 corresponding to gene scoring criteria (https://gene.sfari.org/autdb/GS_Home.do); **Supplementary Table 6**

Paper: PMC6750256 (part 11 of 11)
